Gene lists read by software from the paper's tables and supplementary files (Rummagene). Names were converted to human gene symbols, whatever the organism studied; row order is not kept.

Genes (10): SRP14, PNLDC1, RIOK1, ERI1, TDRD6, PPARGC1A, AEN, NOL3, ZNF385A, RRS1
Column: ijgm-14-6795.nxml--Gene
Caption: RRS1, TDRD6, AEN, and PNLDC1 for the construction of the prognostic index (Figure 3B, **Table 3**)  Multivariate Cox Regression Analysis to Establish RNA Binding Proteins Risk Prediction ModelPPARGC1AZNF385ASRP14RIOK1ERI1NOL3RRS1TDRD6AENPNLDC1

Paper: PMC8523907
